Paper: PMC12649521
Gene lists read by software from the paper's tables and supplementary files (Rummagene). Names were converted to human gene symbols, whatever the organism studied; row order is not kept.

Column: behavsci-15-01588.nxml-Table_3-Unnamed_0; behavsci-15-01588.nxml-Table_4-Factor
Genes (9): F5, F2, F9, F10, ATP5PF, F7, F8, F11, F3
